Source: Rummagene, which extracts columns of genes from supplementary tables. Genes are given as human symbols even where the study used another organism, and not in the table's order.

Genes (7): ATP5PF, F2, F3, F5, F7, F8, F9
Column: RPS-16-1.nxml--Formula; RPS-16-1.nxml--Microsphere_formulations; RPS-16-1.nxml--Microspheres_Formulations
Caption: for all the release kinetics calculated using linear regression analysis. Results are presented in **Table 3**  The correlation coefficients for all the release kinetics calculated using linear regression analysis. Data represent mean ± SD, n = 3Zero-orderR2F1F2F3F4F5F6F7F8F9

Paper: PMC8074809
